Paper: PMC11906096
Source: Rummagene, which extracts columns of genes from supplementary tables. Genes are given as human symbols even where the study used another organism, and not in the table's order.

Column: bmef.0110.f1.pdf-0-IL8
Genes (7): CXCR4 PTPRC COL5A2 IL6 MKI67 CD34 COL1A1
